Paper: PMC9521435
Source: Rummagene, which extracts columns of genes from supplementary tables. Genes are given as human symbols even where the study used another organism, and not in the table's order.

Column: Table_1.xls-Aging-related_gene-Symbol
Caption: aging-related messenger RNAs (mRNAs) was downloaded from the Aging Atlas database (9) (https://ngdc.cncb.ac.cn/aging/index) ( **Supplementary Table S1**)  Click here for additional data file
Genes (498): A2M, AARS1, ABL1, ADCY1, ADCY2, ADCY3, ADCY4, ADCY5, ADCY6, ADCY7, ADCY8, ADCY9, ADH1B, ADH5, ADIPOQ, ADIPOR1, ADIPOR2, AGPAT2, AGTR1, AIFM1, AKT1, AKT1S1, AKT2, AKT3, ALDH2, ALDH9A1, APEX1, APOC3, APOE, APP, APPL1, APTX, AR, AREG, ARHGAP1, ATF2, ATF4, ATF6B, ATG101, ATG13, ATG5, ATM, ATP5PO, ATR, AXL, BAK1, BAX, BCL10, BCL2, BCL2A1, BCL2L1, BDNF, BIRC2, BIRC3, BLM, BMAL1, BMI1, BMP2, BMP6, BRCA1, BRCA2, BSCL2, BTK, BUB1B, BUB3, C1QA, CACNA1A, CALR, CAMK4, CAMKK2, CARD10, CAT, CBX7, CCL1, CCL13, CCL19, CCL20, CCL21, CCL26, CCL3, CCL4, CCL7, CCN2, CCNA2, CD14, CD40LG, CD55, CD9, CDC42, CDK1, CDK7, CDKN1A, CDKN2A, CDKN2B, CEBPA, CEBPB, CETP, CFLAR, CHCHD2, CHEK2, CISD2, CLOCK, CLU, CNR1, COQ7, CREB1, CREB3, CREB3L1, CREB3L2, CREB3L3, CREB3L4, CREB5, CREBBP, CSF2RB, CSNK1E, CTF1, CTNNB1, CXCL1, CXCL12, CXCL2, CXCL5, CXCL6, CXCL8, CYCS, DBN1, DCTN1, DDIT3, DGAT1, DLAT, DLL3, E2F1, EDARADD, EEF1A1, EEF1E1, EEF2, EFEMP1, EGF, EGFR, EGR1, EHMT1, EHMT2, EIF4E, EIF4E1B, EIF4E2, EIF4EBP1, EIF5A2, ELN, EMD, ENO1, ENO2, EP300, EPOR, EPS8, ERBB2, ERCC1, ERCC2, ERCC3, ERCC4, ERCC5, ERCC6, ERCC8, ESR1, FADS1, FAS, FBP1, FEN1, FGF21, FGF23, FGF7, FGFR1, FGFR3, FLT1, FOS, FOXL2, FOXM1, FOXO1, FOXO3, FOXO4, GAPDH, GCK, GCLC, GCLM, GDF11, GDF15, GH1, GHR, GHRH, GHRHR, GPX1, GPX4, GRB2, GRIA2, GRN, GSK3A, GSK3B, GSR, GSS, GSTA4, GSTP1, GTF2H2, H2AX, HBP1, HDAC1, HDAC2, HDAC3, HELLS, HESX1, HGF, HIC1, HIF1A, HK3, HMGB1, HMGB2, HOXB7, HOXC4, HRAS, HSF1, HSP90AA1, HSPA1A, HSPA1B, HSPA8, HSPA9, HSPD1, HTRA2, HTT, IFNB1, IGF1, IGF1R, IGF2, IGFBP1, IGFBP2, IGFBP3, IKBKB, IKBKG, IL15, IL1A, IL1B, IL1R1, IL2, IL2RB, IL2RG, IL6, IL6ST, IL7, IL7R, INS, INSR, IRS1, IRS2, IRS4, ITGA2, JAK2, JUN, JUND, KCNA3, KCNAB3, KL, KRAS, LEP, LEPR, LMNA, LMNB1, LRP2, MAP3K14, MAP3K5, MAP3K7, MAPK14, MAPK3, MAPK8, MAPK9, MAPT, MAX, MDM2, MED1, MIF, MLH1, MMP1, MMP10, MMP12, MMP13, MMP14, MMP2, MMP3, MMP7, MSRA, MT-CO1, MT1E, MTOR, MVK, MXD1, MXI1, MYC, MYD88, MYLK, NBN, NCOR1, NCOR2, NFE2L1, NFE2L2, NFKB1, NFKB2, NFKBIA, NGF, NGFR, NLRP3, NOG, NR3C1, NRAS, NRG1, NUDT1, PAPPA, PARP1, PCK1, PCMT1, PCNA, PDGFB, PDGFRA, PDGFRB, PDPK1, PECAM1, PEX5, PIAS4, PIDD1, PIGF, PIK3CA, PIK3CB, PIK3CD, PIK3R1, PIK3R2, PIK3R3, PIN1, PLAU, PLAUR, PLCG1, PLCG2, PMCH, PML, POLA1, POLB, POLD1, POLG, PON1, POU1F1, PPARA, PPARG, PPARGC1A, PPM1D, PPP1CA, PRDX1, PRKAA1, PRKAA2, PRKAB1, PRKAB2, PRKACA, PRKACB, PRKACG, PRKAG1, PRKAG2, PRKAG3, PRKCA, PRKCB, PRKCD, PRKCQ, PRKDC, PROP1, PSAT1, PSEN1, PTEN, PTGES, PTGS2, PTK2, PTK2B, PTPN1, PTPN11, PYCR1, RACK1, RAD51, RAD52, RAE1, RB1, RB1CC1, RECQL4, RELA, RELB, RET, RFC4, RGN, RHEB, RICTOR, RIGI, RIPK1, RORA, RPA1, RPS6KA5, RPS6KB1, RPS6KB2, RPTOR, S100B, SDHC, SERPINB2, SERPINE1, SESN1, SESN2, SESN3, SHC1, SIN3A, SIRT1, SIRT3, SIRT6, SIRT7, SLC13A1, SNCG, SOCS2, SOD1, SOD2, SP1, SPRTN, SQSTM1, SST, SSTR3, STAT3, STAT5A, STAT5B, STK11, STUB1, SUMO1, SUN1, SYK, TAB1, TAB2, TAF1, TBP, TCF3, TERF1, TERF2, TERT, TFAP2A, TFDP1, TGFB1, TICAM1, TIMP1, TIMP2, TIRAP, TLR4, TMEM67, TNF, TNFAIP3, TNFRSF10C, TNFRSF11A, TNFRSF11B, TNFRSF13C, TNFRSF1A, TNFRSF1B, TNFSF11, TNFSF13B, TNFSF14, TOP1, TOP2A, TOP2B, TOP3B, TOPORS, TP53, TP53BP1, TP63, TP73, TPP2, TRADD, TRAF1, TRAF2, TRAF3, TRAF6, TRAP1, TRIM25, TRPS1, TRPV1, TSC1, TSC2, TXN, UBB, UBE2I, UCHL1, UCP1, UCP2, UCP3, ULK1, VCAM1, VCP, VEGFA, VEGFC, WNT2, WRN, XIAP, XPA, XRCC5, XRCC6, YWHAZ, ZAP70, ZMPSTE24

Column: Table_1.xls-LIHC_limma_AME1_vs_others-Unnamed_0; Table_1.xls-LIHC_limma_AME2_vs_others-Unnamed_0; Table_1.xls-LIHC_limma_AME3_vs_others-Unnamed_0
Caption: aging-related messenger RNAs (mRNAs) was downloaded from the Aging Atlas database (9) (https://ngdc.cncb.ac.cn/aging/index) ( **Supplementary Table S1**)  Click here for additional data file
Genes (494): A2M, ABL1, ADCY1, ADCY2, ADCY3, ADCY4, ADCY5, ADCY6, ADCY7, ADCY8, ADCY9, ADH1B, ADH5, ADIPOQ, ADIPOR1, ADIPOR2, AGPAT2, AGTR1, AIFM1, AKT1, AKT1S1, AKT2, AKT3, ALDH2, ALDH9A1, APEX1, APOC3, APOE, APP, APPL1, APTX, AR, AREG, ARHGAP1, ATF2, ATF4, ATF6B, ATG101, ATG13, ATG5, ATM, ATR, AXL, BAK1, BAX, BCL10, BCL2, BCL2A1, BCL2L1, BDNF, BIRC2, BIRC3, BLM, BMAL1, BMI1, BMP2, BMP6, BRCA1, BRCA2, BSCL2, BTK, BUB1B, BUB3, C1QA, CACNA1A, CALR, CAMK4, CAMKK2, CARD10, CAT, CBX7, CCL1, CCL13, CCL19, CCL20, CCL21, CCL26, CCL3, CCL4, CCL7, CCNA2, CD14, CD40LG, CD55, CD9, CDC42, CDK1, CDK7, CDKN1A, CDKN2A, CDKN2B, CEBPA, CEBPB, CETP, CFLAR, CHCHD2, CHEK2, CISD2, CLOCK, CLU, CNR1, COQ7, CREB1, CREB3, CREB3L1, CREB3L2, CREB3L3, CREB3L4, CREB5, CREBBP, CSF2RB, CSNK1E, CTF1, CTNNB1, CXCL1, CXCL12, CXCL2, CXCL5, CXCL6, CXCL8, CYCS, DBN1, DCTN1, DDIT3, DGAT1, DLAT, DLL3, E2F1, EDARADD, EEF1A1, EEF1E1, EEF2, EFEMP1, EGF, EGFR, EGR1, EHMT1, EHMT2, EIF4E, EIF4E1B, EIF4E2, EIF4EBP1, EIF5A2, ELN, EMD, ENO1, ENO2, EP300, EPOR, EPS8, ERBB2, ERCC1, ERCC2, ERCC3, ERCC4, ERCC5, ERCC6, ERCC8, ESR1, FADS1, FAS, FBP1, FEN1, FGF21, FGF23, FGF7, FGFR1, FGFR3, FLT1, FOS, FOXL2, FOXM1, FOXO1, FOXO3, FOXO4, GAPDH, GCK, GCLC, GCLM, GDF11, GDF15, GH1, GHR, GHRH, GHRHR, GPX1, GPX4, GRB2, GRIA2, GRN, GSK3A, GSK3B, GSR, GSS, GSTA4, GSTP1, GTF2H2, HBP1, HDAC1, HDAC2, HDAC3, HELLS, HESX1, HGF, HIC1, HIF1A, HK3, HMGB1, HMGB2, HOXB7, HOXC4, HRAS, HSF1, HSP90AA1, HSPA1A, HSPA1B, HSPA8, HSPA9, HSPD1, HTRA2, HTT, IFNB1, IGF1, IGF1R, IGF2, IGFBP1, IGFBP2, IGFBP3, IKBKB, IKBKG, IL15, IL1A, IL1B, IL1R1, IL2, IL2RB, IL2RG, IL6, IL6ST, IL7, IL7R, INS, INSR, IRS1, IRS2, IRS4, ITGA2, JAK2, JUN, JUND, KCNA3, KCNAB3, KL, KRAS, LEP, LEPR, LMNA, LMNB1, LRP2, MAP3K14, MAP3K5, MAP3K7, MAPK14, MAPK3, MAPK8, MAPK9, MAPT, MAX, MDM2, MED1, MIF, MLH1, MMP1, MMP10, MMP12, MMP13, MMP14, MMP2, MMP3, MMP7, MSRA, MT-CO1, MT1E, MTOR, MVK, MXD1, MXI1, MYC, MYD88, MYLK, NBN, NCOR1, NCOR2, NFE2L1, NFE2L2, NFKB1, NFKB2, NFKBIA, NGF, NGFR, NLRP3, NOG, NR3C1, NRAS, NRG1, NUDT1, PAPPA, PARP1, PCK1, PCMT1, PCNA, PDGFB, PDGFRA, PDGFRB, PDPK1, PECAM1, PEX5, PIAS4, PIDD1, PIGF, PIK3CA, PIK3CB, PIK3CD, PIK3R1, PIK3R2, PIK3R3, PIN1, PLAU, PLAUR, PLCG1, PLCG2, PMCH, PML, POLA1, POLB, POLD1, POLG, PON1, POU1F1, PPARA, PPARG, PPARGC1A, PPM1D, PPP1CA, PRDX1, PRKAA1, PRKAA2, PRKAB1, PRKAB2, PRKACA, PRKACB, PRKACG, PRKAG1, PRKAG2, PRKAG3, PRKCA, PRKCB, PRKCD, PRKCQ, PRKDC, PROP1, PSAT1, PSEN1, PTEN, PTGES, PTGS2, PTK2, PTK2B, PTPN1, PTPN11, PYCR1, RACK1, RAD51, RAD52, RAE1, RB1, RB1CC1, RECQL4, RELA, RELB, RET, RFC4, RGN, RHEB, RICTOR, RIGI, RIPK1, RORA, RPA1, RPS6KA5, RPS6KB1, RPS6KB2, RPTOR, S100B, SDHC, SERPINB2, SERPINE1, SESN1, SESN2, SESN3, SHC1, SIN3A, SIRT1, SIRT3, SIRT6, SIRT7, SLC13A1, SNCG, SOCS2, SOD1, SOD2, SP1, SPRTN, SQSTM1, SST, SSTR3, STAT3, STAT5A, STAT5B, STK11, STUB1, SUMO1, SUN1, SYK, TAB1, TAB2, TAF1, TBP, TCF3, TERF1, TERF2, TERT, TFAP2A, TFDP1, TGFB1, TICAM1, TIMP1, TIMP2, TIRAP, TLR4, TMEM67, TNF, TNFAIP3, TNFRSF10C, TNFRSF11A, TNFRSF11B, TNFRSF13C, TNFRSF1A, TNFRSF1B, TNFSF11, TNFSF13B, TNFSF14, TOP1, TOP2A, TOP2B, TOP3B, TOPORS, TP53, TP53BP1, TP63, TP73, TPP2, TRADD, TRAF1, TRAF2, TRAF3, TRAF6, TRAP1, TRIM25, TRPS1, TRPV1, TSC1, TSC2, TXN, UBB, UBE2I, UCHL1, UCP1, UCP2, UCP3, ULK1, VCAM1, VCP, VEGFA, VEGFC, WNT2, WRN, XIAP, XPA, XRCC5, XRCC6, YWHAZ, ZAP70, ZMPSTE24
